Paper: PMC12440729
Gene lists read by software from the paper's tables and supplementary files (Rummagene). Names were converted to human gene symbols, whatever the organism studied; row order is not kept.

Column: fendo-16-1642436.nxml-Table_1-Pathophysiological_process
Genes (8): CLCF1 CNTF CTF1 IL11 IL27 IL31 LIF OSM
